Source: Rummagene, which extracts columns of genes from supplementary tables. Genes are given as human symbols even where the study used another organism, and not in the table's order.

Genes (6): KIF5A, PRKCQ, CD40, STAT4, CDK6, CCL21
Column: ard-69-06-1049.nxml--Locus
Caption: the strongest association for rs8179673 (allelic OR=1.25, 95% CI 1.11 to 1.4, trend p=0.0002) (**table 2**)  Association analysis in JIA cases and controls of SNPs previously associated with RAMMELSTAT46q23/TNFAIP3CDK6TRAF1/C5CCL21PRKCQKIF5ACD40

Paper: PMC2935325
